Paper: PMC7608560
Gene lists read by software from the paper's tables and supplementary files (Rummagene). Names were converted to human gene symbols, whatever the organism studied; row order is not kept.

Column: v1.xml-Table_1-Ligand
Genes (19): AMH, BMP10, BMP15, BMP2, BMP3, BMP4, BMP5, BMP6, BMP7, BMP8B, GDF1, GDF11, GDF15, GDF2, GDF3, GDF6, GDF7, GDF9, NODAL

Column: v1.xml-Table_1-Type_II_receptor
Genes (5): ACVR2A, ACVR2B, AMHR2, BMPR2, TGFBR2
